Paper: PMC5509429
Source: Rummagene, which extracts columns of genes from supplementary tables. Genes are given as human symbols even where the study used another organism, and not in the table's order.

Column: pone.0177988.s016.xlsx-S2-Unnamed_0; pone.0177988.s016.xlsx-S2-Unnamed_1
Caption: genes sexually biased in all the health conditions (Fig 2C and 2D, S1 and **S2**)  Sexually dimorphic mRNAs of human identified by microarray meta-analysis.(XLSX)  Click here for additional data file
Genes (148): ABCD2, ACSS1, ADAM11, ADAM19, ADAM23, ADSS1, ALAD, ALCAM, ANKRD13A, AOX1, ASB14, ASB15, ASIP, ATP13A3, ATP1A2, ATP1A3, ATP6V0E2, BAMBI, C3, CA3, CACNA2D3, CCN2, CD24, CD274, CD44, CD99, CDKN1A, CLIC2, CLIC6, CNN1, COL1A1, COLQ, COQ10A, CORIN, CPNE4, CPNE5, CYP1B1, DDAH1, DDX3X, DHCR24, DOK5, DSC1, EGR1, EIF1AY, EIF2S3, ELOVL6, ETNK2, F13A1, FBXO32, FBXO40, FMO5, FN1, FNDC5, FRMD5, FSD2, FSTL3, FYCO1, G0S2, GAP43, GNAO1, GPM6B, GSTM3, HEY2, HOPX, HS6ST3, HSPB6, IFIT1, IL1RAP, ITGA2, KCNIP2, KCNJ3, KLHL7, LDHD, LMCD1, LRRC2, LRRC39, LRRC7, MAL2, MARCHF3, MBNL3, MCTP2, MOG, MPI, MXRA5, MYL4, NALF2, NAP1L3, NAV2, NLGN4Y, NPNT, NPPA, NPTX2, PCDH20, PCYOX1, PFKM, PHLDA1, PLEKHA7, PLTP, POSTN, PRELID1, PYGM, RAB15, RASL11B, RBP4, RGS6, RND3, RNF157, RPS4Y1, S100A11, SACK1B, SACS, SCD, SELENBP1, SERPINE1, SERPINE2, SFRP1, SLC15A2, SLC26A2, SLC2A4, SLC36A4, SLC39A10, SLC6A6, SLC7A1, SLCO2A1, SQLE, STARD4, STS, SV2B, TGFB2, THBS1, TIMP1, TM7SF2, TMEM100, TMEM143, TMEM43, TNC, TRIB1, TRIM55, TWF2, UCK2, USP9Y, UTY, VCAN, WDR31, XRCC4, ZDHHC2, ZFX, ZFY

Column: pone.0177988.s016.xlsx-S2-Unnamed_2; pone.0177988.s016.xlsx-S2-Unnamed_3
Caption: genes sexually biased in all the health conditions (Fig 2C and 2D, S1 and **S2**)  Sexually dimorphic mRNAs of human identified by microarray meta-analysis.(XLSX)  Click here for additional data file
Genes (20): CD24, CD99, CLIC2, CLSTN2, DOK5, EIF1AY, FHL5, FLNB, FRMD5, MBNL3, NLGN4Y, OSR1, PAK1, RPS4Y1, TMSB4Y, TPRG1, USP9Y, UTY, ZFX, ZFY

Column: pone.0177988.s016.xlsx-S2-Unnamed_4
Caption: genes sexually biased in all the health conditions (Fig 2C and 2D, S1 and **S2**)  Sexually dimorphic mRNAs of human identified by microarray meta-analysis.(XLSX)  Click here for additional data file
Genes (50): ACTA2, ADM, ALCAM, ATP6V0E2, CA3, CACNA2D3, CACNB2, CCN3, CD24, CD99, CEP192, CORIN, CXCR4, DDX3X, DSP, EDNRB, EIF1AY, EIF2S3, ENO2, FAM124B, FBXO32, G0S2, H1-2, HK2, HSPB6, IL1RAPL1, IRF6, KCNK1, KLF11, LDLR, MBNL3, MYL4, MYOM3, NALF2, NLGN4Y, NPPA, PPM1E, PWWP3B, RPS4X, RPS4Y1, SLC15A2, SPON1, TMSB4Y, TRIB1, USP9Y, UTY, VGLL2, VSNL1, ZFX, ZFY

Column: pone.0177988.s016.xlsx-S2-Unnamed_5
Caption: genes sexually biased in all the health conditions (Fig 2C and 2D, S1 and **S2**)  Sexually dimorphic mRNAs of human identified by microarray meta-analysis.(XLSX)  Click here for additional data file
Genes (49): ACTA2, ADM, ALCAM, ATP6V0E2, CA3, CACNA2D3, CACNB2, CD24, CD99, CEP192, CORIN, CXCR4, DDX3X, DSP, EDNRB, EIF1AY, EIF2S3, ENO2, FAM124B, FBXO32, G0S2, H1-2, HK2, HSPB6, IL1RAPL1, IRF6, KCNK1, KLF11, LDLR, MBNL3, MYL4, MYOM3, NALF2, NLGN4Y, NPPA, PPM1E, PWWP3B, RPS4X, RPS4Y1, SLC15A2, SPON1, TMSB4Y, TRIB1, USP9Y, UTY, VGLL2, VSNL1, ZFX, ZFY

Column: pone.0177988.s016.xlsx-S2-Unnamed_6; pone.0177988.s016.xlsx-S2-Unnamed_7
Caption: genes sexually biased in all the health conditions (Fig 2C and 2D, S1 and **S2**)  Sexually dimorphic mRNAs of human identified by microarray meta-analysis.(XLSX)  Click here for additional data file
Genes (71): ACSL1, ADI1, ALCAM, ANKRD22, APBB1IP, AQP9, BCAT1, BEX1, CCL13, CCR1, CD24, CD53, CD99, CEMIP2, CLIC2, CORO1A, CTSS, CXCL11, CXCL9, CYSLTR1, DDX3X, EHD3, EIF1AY, EIF2S3, EPB41L3, FCGR2B, FCGR3B, FGL2, FGR, FRMD5, GZMK, HS6ST3, HSPB6, IL2RG, IL7R, IRF8, ITGAM, KCNJ3, KCTD12, KLF4, LAPTM5, LCP1, LYZ, MBNL3, MRC1, MYL4, NALF2, NCF2, NLGN4Y, PAK1, PSTPIP2, PTGER2, RPS4X, RPS4Y1, S100A8, SELL, SELPLG, SERPINA1, SNX10, SRGN, STC1, TGFBI, TMSB4Y, TNFAIP3, TTLL7, TYROBP, USP9Y, UTY, VNN1, ZFX, ZFY
